Paper: PMC12116747
Source: Rummagene, which extracts columns of genes from supplementary tables. Genes are given as human symbols even where the study used another organism, and not in the table's order.

Column: 41421_2025_804_MOESM1_ESM.pdf-0-Name
Genes (18): AARS1 ACTB BTF3L4 CPSF6 FDX1 GAPDH HDAC1 HDAC2 HDAC3 LDHA MAP1LC3A NUDT21 PAWR SIRT1 SIRT2 SIRT3 TRIP12 TSLIG3B

Column: 41421_2025_804_MOESM1_ESM.pdf-1-Gene
Genes (5): ACTB BTF3L4 FDX1 PAWR TSLIG3B
